Paper: PMC10559462
Gene lists read by software from the paper's tables and supplementary files (Rummagene). Names were converted to human gene symbols, whatever the organism studied; row order is not kept.

Column: 40246_2023_540_MOESM1_ESM.xlsx-S7_Sex_Combined_DMRs-ENSEMBL
Caption: from the Committee for the Protection of Human Subjects of the State of California [**1**]  Additional file 1: Table S1. Study characteristics: description of sample traits included in study. Table S2. Sample traits: values of traits for each sample. Table S3. Welch’s t test for differences in sample traits in DS-CHD versus DS non-CHD samples. Table S4. Pearson correlation coefficients and p values (unadjusted and adjusted) for sample traits. Table S5. EPIC array beta values. Table S6. Logistic regression for CHD and linear regression for global methylation. Table S7. Annotated Sex Combined DMRs (adjusted for sex, age of blood collection, cell types). Table S8. Annotated Females Only DMRs (adjusted for age of blood collection, cell types). Table S9. Annotated Males Only DMRs (adjusted for age of blood collection, cell types). Table S10. Annotated Males Only DMRs (adjusted for age of blood collection, cell types) Sensitivity Analysis (5 samples with nRBC > 20% removed). Table S11. Machine Learning DMRs. Table S12. Smoothed methylation of Sex-combined DMRs in replication dataset. Table S13. Smoothed methylation of Females Only DMRs in replication dataset. Table S14. Smoothed methylation of Males Only DMRs in replication dataset. Table S15. Stats from permutation testing of DMR overlaps from Sex Combined, Females Only, and Males Only comparisons. Table S16. Chromosome location enrichments of Sex Combined, Females Only, and Males Only DMRs. Table S17. CpG and Genic enrichments for Sex Combined, Females Only, and Males Only comparisons. Table S18. GREAT gene ontology enrichments for Sex-Combined DMRs compared to background regions. Table S19. GREAT gene ontology enrichments for Females Only DMRs compared to background regions. Table S20. GREAT gene ontology enrichments for Males Only DMRs compared to background regions. Table S21. Smoothed methylation of Sex-combined DMRs in DSvTD dataset. Table S22. Smoothed methylation of Females Only DMRs in DSvTD dataset. Table S23. Smoothed methylation of Males Only DMRs in DSvTD dataset
Genes (33): CDH22, FOXD4L5, PIK3CA, CCDC171, TPGS1, ZNF735, CD9, RAB3IL1, HJURP, CCDC8, NCR2, FAM131A, PIK3R2, B3GAT1, OR1F1, TMEM44, SLC1A3, MPPED1, SIPA1L1, GALNT2, SPRY4, ARHGEF38, OBSCN, RRM2, DNAAF3, RGMA, NPR2, FLT4, EXOC1, DNAH5, TBC1D28, SELENOO, OR5H15

Column: 40246_2023_540_MOESM1_ESM.xlsx-S8_Females_Only_DMRs-ENSEMBL; 40246_2023_540_MOESM1_ESM.xlsx-S8_Females_Only_DMRs-geneSymbol; 40246_2023_540_MOESM1_ESM.xlsx-S13_Females_Only_Replication-geneSymbol; 40246_2023_540_MOESM1_ESM.xlsx-S22_FemalesOnly_DSvTD-geneSymbol
Genes (231): DUSP9, MYLK, CDH22, SPOCK3, DPP10, SLC7A11, PFKP, OTUD5, SIRPB2, SMG5, PTGIR, NREP, UBE2E2, MORF4L2, GPA33, CD5, ZNF217, GNG4, ADGRD1, WDR1, TGFBR3, GSE1, FBN3, XRCC5, DGKQ, GTF3C1, ANKRD9, ZFAT, FAM171A2, MROH2A, ATXN1, ZAN, MSI2, A1BG, ANK2, RPS6KA2, APOBEC1, ESR1, PDCD10, SLC37A3, GTSF1L, FOXP2, MARCHF8, TUBA3E, MSN, MGAT5B, KLK14, TAFA3, IGFL1, CLSTN2, CCDC171, SLC37A1, TTC7A, DCAF8L1, HAO1, OBP2B, GALNT2, ARSG, OTULIN, CSF3R, SACK1A, ZBTB40, ENO3, SPTLC2, RGS7, TKT, MFGE8, ELF4, PROB1, CEP295NL, GCC1, ARSJ, SYT1, OR4E1, PCDH18, GTPBP1, SPON1, LRP1B, NR1H2, PRDM16, SMIM10L2B, ZIC3, ERCC4, DIDO1, KLF8, POLE, PARD3, PLAAT5, ZNF516, RBPMS, MUC19, SH3GL3, ATG16L2, UGT3A1, STAG3, THNSL2, GJB2, MATN1, RFPL2, GORASP2, AFF2, MOB2, COL18A1, MAP3K7CL, UNCX, OR5H15, SELENOO, ZNF674, NRG1, CNKSR2, DGKK, GGT7, NINL, PIK3R2, TFCP2L1, RRBP1, CROCC2, BCL9L, MCM3, MX2, MARK4, OPCML, OR11H1, TCERG1L, SUSD3, SPANXN4, IRX1, B4GALT5, MYO18A, TLX3, ADAP1, LPCAT2, SUFU, S100A7A, MKRN2OS, PDLIM3, NFATC1, ZNF536, TET2, PCDH19, PKNOX1, CTNND2, FOXR1, FRAT2, MYBPC2, RAP1GAP2, ARHGEF37, TDRD12, FIS1, PITPNC1, PRKG1, INPP5A, STK10, GRHL2, NDUFA10, PTGFRN, LARGE2, ZNF735, TMEM145, LMO2, ZMAT1, CLEC9A, HOXA3, BEX3, POLA1, CNOT1, FUNDC1, TCTN1, PIK3C2G, FAM153A, SFMBT2, ZNF716, GML, CCDC178, TENM4, ABHD17A, SACK1F, OR1F1, ZNF280C, MYL12B, CSMD1, SNX29, KIF13A, SCAF8, RDH16, TTC39C, NEXMIF, HJURP, PAK1, NAA10, PPP1R12A, STAG2, RAN, RBAK-RBAKDN, ANKRD30A, ARMCX4, GREM2, MRPS22, RGMA, TOP1MT, TRIM24, RRM2, NHS, TAMALIN, MYO7B, ATRX, PPP1R14C, MTFMT, SORBS1, EFNA2, MAP7D2, PDE4D, MARCO, IRF2, TFEB, CFAP47, RB1CC1, FBXO9, SERINC5, GRK3, RTN1, SMYD3, LAMA5, ZMIZ1, JPH3, OBSCN, NPR2, NECAP1, SLC43A1, SDK1, RGPD2

Column: 40246_2023_540_MOESM1_ESM.xlsx-S9_Males_Only_DMRs-ENSEMBL
Genes (1743): ADAMTS3, TPTE, CDH18, STOX2, CD163, CRBN, HYDIN, SREBF1, BLTP3A, KRT32, DNMT1, HSD17B11, TASL, GULP1, KIAA1217, WDR88, ADGRL2, TAFA1, KCNJ15, KIAA1549L, PCLO, FAM9C, ANOS1, NFATC2, FAT4, NKAIN3, SSX5, CAMK1G, PTPRN2, OR1C1, SLC16A10, WDR25, SYT9, YTHDC2, ADAMTS9, ACER2, LMO1, HSPG2, SEMA4F, C2CD4B, CHD7, TACR3, GRPR, GABRG1, NTNG1, ZNF536, CHD5, PCDH7, AKAP4, NCR2, CCSER2, UNC13C, CYP17A1, TRIM2, NFIB, OR13F1, APBB2, CNTNAP4, SCN11A, MN1, HTRA1, ZNRF3, RAP1GAP2, RGS7, RRAD, MC3R, SLC22A11, SEMA3A, CABP7, TCERG1, FGD2, ASAP1, C1orf94, ADAMTSL3, ALG10, SLC14A2, PDE4B, OXCT1, DPP4, UNCX, OOSP3, NPY1R, ZBTB7B, CCER1, CARD18, ALDH1L1, PDE1C, PDE8B, ENTREP2, RAB11FIP4, SOWAHD, PRIM2, LAMA1, PHOX2B, DPT, PCDH1, FARP1, CCDC73, CERKL, PREX1, CPNE4, PPP6R3, ASS1, EPHB1, MEIS2, KCNH7, USH1G, NRXN3, CIROZ, NDUFS4, CDH19, OR9Q1, GALNT17, MGAM, PXT1, PLD5, SLC9D1, FMR1NB, FOXJ3, ADAMTSL1, SLC4A7, BMP6, C10orf71, SDC1, NOS2, TBL1X, RPAP3, MTA3, LRCH3, ANO2, TAS2R1, CDH4, SPMIP9, H2BC8, RHPN2, TMEM132D, WSCD2, CXXC5, PDE9A, POU6F2, SEPTIN5, ROR2, VGLL3, ANK2, XPO1, SNX24, DHRS2, TFDP3, XYLT1, GLYATL2, TBC1D5, EYA2, PCDH15, PRDM15, SMCO4, DHRS7C, UCMA, PRELID2, DRGX, ABLIM3, EPS8, SGMS2, EGR4, ZFP90, C9orf72, KLHL31, SLC30A8, GJA1, PLAGL1, STIMATE-MUSTN1, EMP1, MS4A2, DPM1, SGIP1, RFTN2, MSH4, PBX3, MPO, SPATA22, MYO1H, DLG2, DIAPH3, SIGLEC11, SLC26A7, TMEM52B, BTBD3, KCND2, TP63, PPL, OR2M3, NT5C1B, NAA30, GMDS, HDAC9, ABCG1, FASLG, ZCWPW2, VIPR2, IL1RAPL1, SH3BP2, SYN2, YES1, COL18A1, CDH23, GATA6, PAH, EDN3, SPPL2B, CWC15, ZNF281, CHD6, MGAT5, ARMC2, ARNT2, DOCK8, NTM, ZNF704, SPAM1, TMEM132B, KIAA0408, GPATCH2, OTOS, POC5, CLVS2, SV2B, TFPI, BARX2, CCT8L2, HDX, GSG1L2, CENPF, ANP32A, ADRB2, ISG20, CFAP410, AFAP1L1, CSTA, MAT2B, ACTA1, ADARB2, MCF2L, OCM2, RIT2, EBF2, SPATA6L, MAFB, NAP1L3, GCA, LDLRAD3, COL28A1, FAT3, RNF150, NOL11, FBLN1, LPO, SETX, DFFB, CDA, TAFA5, KRT25, TMIGD1, HS6ST2, CDH12, NLN, SCIN, RBL2, CATSPERE, ASB15, ADGRB3, RPH3A, ATP9A, GRIK2, PAPSS2, COL6A1, SDC3, PLEKHH1, ADAMTS6, MRPL27, UBE2D3, CYTL1, GRIK3, BRINP3, ESRP1, FOCAD, FHL5, MRTFB, ACY3, MED4, RIN3, DNER, CWC22, DISC1, GRHL3, FAM180A, ADCY2, CDKAL1, DNAAF11, GOLGA8S, SLC35F3, CD28, HPRT1, NLGN1, DUSP10, DNAH1, RYR3, RUNX1, FARS2, MECOM, PDGFD, MARS2, RIGI, KAZN, GOLGA8A, EYS, EDN1, GRTP1, MC5R, COX5B, DCDC2, SIPA1L1, MAPK10, LUZP2, FYB2, PTPRG, VNN1, MDGA2, ANKS1B, MT1HL1, CRIPTO3, ZNF716, CMTM5, UCP3, SEC16B, GATA4, MSL3, SP6, TRIM49C, ROBO2, LRRC4B, TEAD3, HAPLN1, CFAP221, MYO10, EPAS1, RCC2, SLC22A24, RNLS, IQCM, SH3KBP1, ATRNL1, APC2, ASTN2, HMHB1, HIVEP3, COL27A1, CD24, CGA, GRAMD1A, INSR, VTCN1, GGTLC1, MSR1, DIP2C, COL26A1, EMCN, NPFFR2, SNX7, KDM1B, PAK5, KLHL32, PAPPA2, TFAP2C, TOX2, CEMIP, BANF2, STRA6, ARSG, PCSK5, CACUL1, KCNH5, NDNF, ZNF462, ZNF423, IL34, MILR1, GRIP1, SNX25, DNAI7, TRERF1, TNFRSF10C, SMAD6, FOXD4L5, MME, MCF2L2, TCF12, NPAS3, SH3GLB2, FLRT2, FZD1, COL8A1, CDH2, WWOX, PRDM8, PARVA, SDHAF3, CDYL2, RAB3C, TMEM182, ZNF836, OTOL1, CDH17, PIP5K1B, MARCHF11, OAT, LAMC1, POTEB, SEMG1, FLVCR2, BCL11A, RIMBP2, SYNJ2BP-COX16, C4orf33, STON1-GTF2A1L, ATP2B4, MAOB, PGR, ASTN1, HEPH, IL1RAP, CUEDC1, NFASC, CDK14, CAMK2B, KIRREL3, KCTD8, COL5A1, CDK5RAP2, PHACTR3, ACVR1, FMN2, VPS13B, TEAD2, FRMD4A, SGCZ, FAM107B, ATP2C2, TRMT9B, KCNB2, KLHL4, LRRC4C, VAC14, CEP112, TRIO, XRCC4, NPTX2, PTPRZ1, PPP1R3A, TPD52L3, MED30, KLK2, CBR4, SPEG, SUMF1, FGL1, NBEA, ARHGAP32, CNTN4, MKRN1, TMEM121, DKK3, PNMA8A, CLSTN2, SLC34A2, CCND3, JHY, PRMT2IP, CCDC196, RSPO2, SEMA5B, NANOS1, KDM2B, ZFHX3, SHTN1, ALPL, TMC7, POM121L12, MAP3K15, ZBTB2, GNB4, CROCC2, TMEM117, CD1A, EGFLAM, PRSS38, AADACL4, TMEM14C, NTRK1, MAD1L1, LYG1, TGFB2, IBA57, SEL1L2, METTL15, EGFL7, CAPN8, MARK1, FABP5, BTRC, HDAC8, N4BP2L2, UTS2, RXRA, ESX1, ZC3H7B, TP53I11, RPGRIP1, NEDD4, DCHS2, SNCAIP, MAGEB2, FAM171A1, SULT1E1, PLEKHG4B, ANGPT1, MYT1L, NOS1, GABRA2, GHR, RGS3, YIPF7, BNIP2, MEI1, MAGEB16, CDH5, STT3B, IL17REL, TRPM2, NCALD, HEYL, HGD, NALCN, KRTAP8-1, ABCA13, RBFOX3, DDR2, MYRIP, C8orf34, TFEC, THOC1, SETD7, VMA22, LGALS3, COL4A6, CDKN2C, DOK5, LAMA3, TRAPPC9, GPM6B, ETV5, LYPD6, WNT4, ABTB2, CNDP1, ADRB1, MUSK, NDRG2, PRDM9, PNLIPRP3, TMEM215, LPAR1, FBH1, RGS17, OPRM1, MAGEE1, LRFN5, ARMCX2, CD8B2, CCL20, PARD3, GRID1, CBLIF, SESN2, OXR1, OR5AK2, ABO, EML6, BOC, KCNA7, CCNY, MS4A8, DOCK9, CDH9, GALNT8, CD5L, CLMN, MRGPRD, EMILIN2, PI4KA, WWC1, GPR149, RRAGC, PKIB, DCX, RAD23B, CXCR4, CELSR1, GSTA4, CACNG3, SPON1, INSM2, FGF16, PXDNL, NALF1, GPAT3, CDH10, MAP10, OR11H1, HCN1, GRM7, TPK1, DNMT3A, CWH43, GPR143, KIF1A, CARD6, CPXCR1, NRCAM, TMTC2, CAPNS1, GNB1, SEMA6D, KCNAB1, OMA1, RHCE, HTR1A, TRAM1L1, MAPK8IP3, FAT1, ANKRD30A, MAST4, TMEM200C, PHACTR1, CDCP1, OSTF1, MAP2, PRKD1, STK32C, ALCAM, CACNA1A, CDH8, ABHD5, GCNT4, PRR16, COPRS, ZNF527, DSCAM, ARHGAP24, CLXN, NDST3, ADAP1, GCNT3, EXOC4, ADAMTS4, ZC4H2, SCML2, NOVA1, GSE1, DDX10, TIAM1, CYP2C18, RAB38, CLTCL1, CCDC62, ERRFI1, FUNDC1, AP1M1, KLF8, NXPE2, PSMG1, MACROD2, GPBP1, GADD45A, CHN1, SFRP1, KCNJ18, PTPRQ, SORBS2, HYAL2, DGKG, MYZAP, TM4SF20, RALBP1, GABRG2, EEIG2, CRLF1, DNAH5, SLCO1A2, CCDC144A, GRM8, GSG1L, TRAK1, DUSP4, DUSP19, OR10G6, MARCHF1, GPR55, PDZRN3, ADAMTS2, PEX5L, IGF1R, BNC1, PRKG2, ZC3H18, CAPN13, CARD11, ZNF521, TMEM132C, EML1, KLHL25, AHSP, COL23A1, PHF21B, CCDC163, LDB2, PRKCE, ACOT11, SPANXN1, CRB1, VSTM2A, GJA5, UBE2NL, ZSCAN25, BRWD3, ADAMTS13, KCNMB4, ROCK1, NLRX1, PBX1, CPNE7, LMBRD1, GRIA4, MYO1D, SYT14, CACNA2D4, SHROOM4, LRRC1, CCDC178, IRS4, NLRC5, PIWIL2, UTP25, MFHAS1, RRBP1, ZNF804B, VCX3B, GHRHR, DEFB128, IRAK2, RASD2, SMOC2, KLHL26, DMRT2, WFDC10B, KLF10, OR4E2, ANO9, ITSN2, KCTD15, GPC5, CREG2, INA, NLRP11, KLF18, DCDC2C, OR2B6, FCGBP, SCUBE1, ZPLD1, KLHL2, ADTRP, HSPA12A, FRMD3, SHC3, ANXA10, PLCB1, ZFP36L1, EDAR, UBE2E1, WDFY3, PTPN1, TRHDE, FHOD3, CD300E, IGSF5, DCDC1, MMP26, TSHZ2, PLEKHG1, BPNT2, RPL28, SLITRK6, MTNR1B, NLRP3, SNAP91, TEAD1, FHIT, FHL1, COX7B2, TCF4, CLDN23, SPOCK3, KCNK9, PLXDC2, RASL11A, DNAH2, TAS1R2, TMEM51, ACTR3B, SMARCA2, GAS7, MYO16, BCL2, CPLX1, GSTP1, SLC45A1, NEUROD4, THSD7B, HS3ST4, ZNF385C, ELFN2, KCNS3, DOCK5, RIMS2, ADAMTS18, MUC12, NELL2, STPG2, SRRM4, TXNRD1, ATXN7L3B, ST14, ALDH1A3, ZNF232, SRARP, XRCC2, EPHX4, UNC80, BCHE, CCDC148, ASGR2, CNTNAP5, JAK2, FMNL2, ITGAD, SORCS2, MYO1B, PDE3A, MEGF10, LRMDA, VCAM1, KIF16B, CCAR2, ZMYM2, CADPS2, SNTG1, ALPK2, TTC12, DAAM2, STEAP4, COL22A1, GPHN, PUM2, ANKRD62, OR11H6, OR11H12, RYBP, HAAO, PLCL2, TACSTD2, MOBP, MGAT4C, NXPH2, BDKRB2, PGLYRP2, MYORG, IL1RAPL2, NPNT, CACNA1E, TK1, STARD3, PTEN, CLDN10, TNRC6A, ZMAT1, IL36G, FOXP4, LSP1, SHISA6, PTP4A2, KIAA1671, CPAMD8, AMOT, SNTB1, PCCA, DCAF1, DLK1, LARGE1, PDZD2, MAP3K13, VAV2, TNNI3, PTPRC, LRRC59, SDK1, SLC29A1, DYNC1I1, GLB1L3, RET, AP1S1, FGF14, VCX3A, PAX7, RNF180, IRX6, OTOA, CSMD1, HACD1, RXRG, EIF2B2, RTL6, PTPRF, TNC, SACK1B, PDGFRA, PLXNA4, NTRK3, RUFY1, CCDC146, KLHDC7B, ASAP2, CNTN3, TRDN, ATP8B1, DOK4, PRRC2C, PKHD1, ZDHHC19, FXYD6-FXYD2, NKAIN1, IL2RA, CSMD3, SLCO2A1, PRKG1, C2CD4C, LYZL1, GNAZ, SNX33, CXXC4, RUNDC3B, SPRY2, PROC, DKK2, TENM3, DENND2A, FIBIN, RASGEF1B, TNFSF4, KCTD16, TNFRSF17, TVP23C-CDRT4, PRKN, AIRE, VGLL4, KATNAL2, IZUMO3, LECT2, OR1M1, ADCYAP1R1, EPHA2, NRK, ATP5MC3, CDH7, SCNN1B, FOXD2, RRAGB, CACNA2D3, IGFBP1, PHLDA3, CIMIP6, ACVR2A, PLA2G5, WDR72, AMPH, SPATA13, SCAMP5, WWC2, KLF4, ERBB4, GABRB2, ROR1, TNKS, H2AC16, MARCO, PCP4, STK32A, PROM1, CDC42EP4, CACNA1H, C1orf21, ADGRF5, SPINT4, NLRP12, SV2C, GREB1L, VAMP7, AKAP13, DEGS2, HRH2, CBY2, CUX2, CHRNB4, FOXB2, SRGAP1, EBF4, SRGN, ALK, OSBPL11, IGSF21, UNC13B, NPAS2, PHF24, CUX1, RARB, PPIF, MBNL3, DRD2, TSEN2, RIMKLA, BUB3, SLCO5A1, FOXN3, TEX11, EPHB2, DTNA, AGAP1, FAM240B, NOC4L, KLHL42, PLCL1, EIF2AK4, SBSN, BNIP3L, PID1, FRMD4B, AGBL4, NELL1, HTATIP2, CFAP299, OR1D4, RNF152, RADX, GDF2, PAX5, KLC4, IZUMO1R, ST3GAL2, RPS6KA2, FGGY, JMJD6, NEGR1, C12orf42, DCLK1, KLHL14, SATB1, IL31RA, KIF1B, OR4D10, CDH11, EPHA6, TMEM135, TMEM232, SLC4A4, SLITRK1, EFNA5, DOK6, MINK1, OR5D18, ZWINT, SEPTIN6, MTMR1, ST6GALNAC5, SBF2, TBX15, HNRNPD, RBM10, MDGA1, PFKP, CTNNA2, BBS9, DNAH7, VSX1, INHBA, SLC24A4, CCSER1, TPRG1, RASSF1, TMEM163, AR, PPM1L, VPS53, EPDR1, TTR, PITPNC1, PCDH19, XDH, CDC20B, PRICKLE2, PIWIL1, CCR3, TOM1L1, CSRNP3, FYN, CYP2B6, HPSE2, RFTN1, CDX4, EBF1, NNT, KRT28, PTPRD, MIPOL1, MON1B, BPI, WDR64, ANKMY1, MATN4, FLYWCH1, COLEC12, LZTS1, CACNA1C, ASB18, PRAP1, LRFN2, PATJ, MATN3, DACT1, CD180, ABLIM1, MXRA8, POU2AF1, GCFC2, FIGN, WSCD1, ATP8B4, FAM174B, KCNQ5, PTPRM, TMEM63C, PTGIS, OR4D6, STK3, TCF7L2, CA12, TMPRSS15, MAS1, HTR1E, HHAT, TRPS1, CGNL1, POMP, TMEM150B, APP, IL2, SPMIP3, ABAT, TRIML2, FZD2, CTSE, TRIM64C, FRAS1, ELMO1, CERS3, COL4A4, ABCA1, CT83, SPAG9, DBN1, ARID5B, CHD1, SRGAP3, TP53AIP1, PRKCA, ATF7IP, NRG3, EHD1, MFAP3, CBLN2, VCAN, KCNA2, SEPTIN10, CTNND2, DBH, KHDRBS3, UNC5C, TXK, CPN1, OR56A3, ABCG8, SCEL, TOP1, RAE1, GYPC, OR52W1, NFYC, NLRP8, NEURL3, CAMTA1, EHD2, TMPRSS7, TLE1, PROM2, EVA1A, ACO1, DAB1, TTLL9, PABPC5, ARFGAP1, RYR2, XKR4, DEPDC1, XKR6, CFAP54, FLT1, HTR2A, IGSF6, STAC, AKAP6, MRPS24, PNLIPRP2, PLEKHA1, RBP3, KLRG1, HSD3B1, OSBPL10, BTBD9, DPYSL2, ECEL1, MTCL1, GABBR2, ODAD2, ARHGEF3, PPP1R16B, MSI2, NYAP2, LPAR3, DNAH9, MRPS23, SULF2, BCAS1, C6orf89, MSRA, ABI3BP, MTMR7, GRIN2B, JPH1, TACC2, PIEZO2, GALNT13, GLDC, CFAP92, STATH, ZNF577, UTS2R, PPP1R2B, GLI2, MYO18B, SIPA1L2, PCDHGA12, COL5A2, PFKL, C7orf57, RNF125, CEP164, CTTNBP2, ADH1B, NAV2, SDK2, LDOC1, THAP12, PTPN13, ERCC4, MAG, IGSF10, ADGRL4, AFF3, ANXA2, MMS22L, SMIM41, BANK1, SLC35D3, CAAP1, CECR2, H2BC3, BICDL1, FSTL5, PMAIP1, UBE2E2, STC1, ARHGEF28, MAP4K4, CXCL12, C6orf58, MEF2A, FTCDNL1, CNKSR3, GNAS, C4orf50, MOGAT1, KCNU1, CDC14C, TSNARE1, CEP126, GHITM, GPR158, PGCKA1, NTNG2, GPR142, LY6K, SPIC, NEURL1B, CNGB1, SASH1, USH2A, NPBWR1, ZRANB3, BTG4, TSGA10, SHISA9, LRP1B, SHANK2, NRP1, ATP6V0A4, MEGF6, VIT, CARD14, ARHGEF38, LINGO1, TMEM40, B3GALNT2, MCTP2, CREB5, CFHR4, KIZ, MYO15A, SCARB1, PCDH10, NRXN1, WNT5B, IQSEC1, COG6, ASIC2, CMIP, PLPPR1, PLA2G4D, ACTL7B, ENPEP, DCAF4L2, PCDH11Y, KRABD4, TENM2, CNIH3, AGT, DNAJC5, PPP4R2, CFAP61, DGKB, CDK5, KCNT2, ADAMTS16, GRIN2A, BMP7, ACOXL, KANK4, TRIM49B, ZXDA, MAFG, PCDHGB1, KCTD3, CACNA2D1, SMC1B, TG, PIK3AP1, SLIT2, FBRSL1, SFTPA2, CYP19A1, TMC1, SETBP1, MATN2, ZNF732, CRMP1, SORCS1, WASF3, OPN3, ZIC3, TLR5, CENPVL3, FGD3, FZD7, KIF5C, TAF9B, TNIP3, CLCN2, ATP8A1, SND1, GRAMD4, LBH, CDH3, BRINP1, PRLHR, TUSC3, OR4E1, SMURF1, ELK3, ZAN, IDS, SPSB4, EFNB1, NMU, OPCML, PRMT8, DYM, SLC25A26, NRSN1, SIAH3, RALGAPA1, CTNNA3, SH3PXD2A, MICALL2, MS4A18, ULK2, MGAT4D, TNNI1, ERICH1, TMEM170B, STK10, MOCOS, RBFOX1, LNPK, APEH, SLC9C1, FRMPD4, SMIM23, KRT7, SIMC1, FAM131B, FAM135B, SAMD5, ESR1, NFIA, NCAM2, PLAAT1, JAKMIP1, TRIOBP, ZDHHC2, CCDC8, PALS2, ZNF43, RUNX1T1, PTP4A1, CALD1, CDCA4, BCAR1, ANKRD44, UST, DLG3, TMEM204, MESP2, KCNMA1, AUTS2, EYA1, PLCXD2, SPATA18, ARHGAP12, GNPDA2, GALNT15, GPR176, TINAGL1, ZNF618, STK39, AGXT, AFF2, TECRL, FGR, SLC27A6, MPZL3, LGSN, RFX3, TXNL1, KCNQ1, CNOT6, ULK4, NOX4, ST18, RIN2, HTR3A, HCN4, CST7, ARHGAP15, CCDC6, RAB34, SPP2, DOCK1, RNF126, DIPK2A, FAM13C, MCTS1, BCL2L1, ATP8A2, DCC, SLC5A7, PPFIA2, TBC1D22A, DIAPH2, SLC16A9, TCERG1L, ERI2, EIF2S2, ADCY1, SCN3B, THSD4, LRCH4, CALCB, EMB, ACBD6, RAD51B, MYOF, GUCA1C, SMAD2, ACSS3, ST8SIA3, HOMER1, NXNL2, EIF3H, ZSWIM2, ANKRD33, FMN1, MAGI2, RAP1GDS1, LRRC3B, ADAMTS5, MSH2, SPATC1, VWA3B, ASB8, RTN4R, ILDR2, RGSL1, NPS, GET1-SH3BGR, GRIA1, DCAF6, RPS10-NUDT3, TMEM8B, GOLGA6C, ANKRD50, RNF115, USP31, PDE4D, PDGFA, SPZ1, MAF, SMS, NEK6, RCAN2, GPATCH2L, SOX5, ZNF385D, CFAP161, PTPRJ, CDH22, ADGRL3, LINGO2, NDST4, MBIP, COXFA4, SPINK4, ACKR3, TIMD4, SPANXN4, RXFP2, TENM4, RBMS3, BACH2, ESRRB, IRF4, DPP10, SEMA5A, CEP170B, LOC102723475, PRDM16, TYW2, ACVR2B, ARHGAP17, COBL, TPGS1, ROBO1, CRIPTO, ERGIC1, SDHA, RHOJ, TASOR, TNK1, MPPED1, UNC93A, SUPT3H, PCNX2, PLXNA2, KRT82, GBA3, NR5A2, BIN1, SERPINB6, ETS1, TRPC6, CHIA, SNX19, RAB37, ACSL3, OR8U3, WDR97, A1CF, EPB41L1, ZNF608, FTO, KCNV1, OTOF, CYTH4, OPTC, EPHA3, HS6ST1, MINDY3, RGS22, SSX1, ARC, FIRRM, ETV6, LRRC36, KHDRBS2, FAM50B, ZNF479, IGSF3, RNF130, PTPRS, CYP4F22, DDX18, DDC, CCDC149, HECW2, LITAF, RXFP1, CADM2, MAP3K7, SPINK2, TRPC7, NCKAP5, PTPRT, ADRB3, FBXO4, SPATA31C2, VAV1, CNTN5, FAM171B, RGL1, CDHR2, FBXL7, ZBTB8A, THNSL2, KCNH8, SRC, FIGNL2, LIN9, KRT71, ADCY5, DMD, CNTNAP2, MORN1, PLPP3, OGFRL1, AK5, KCNIP4, INPP5A, ADAMTS12, GLI3, KRT84, PABPC4L, NTRK2, DDX60L, MROH5, ANK3, PMCH, PPP2R2C, MYH14, IFT27, GP2, EFHD2, TRABD2B, NOM1, TBL1XR1, PRKCB, AHI1, TGM3, PALM2AKAP2, SECTM1, GRB14, SPATA31E1, UBR4, DTD1, ACSM3, RNF213, CDHR3, DMGDH, KRT77, KIF2A, KIF4B, NWD1, UNC5CL, RNF220, ENTPD4, KLHL36, LOX, LARGE2, DPRX, AGBL1, CAVIN4, RFX6, UNC5B, GTSF1L, NAALADL2, CMTM8, LCN9, GALNTL5, ITM2A

Column: 40246_2023_540_MOESM1_ESM.xlsx-S10_Sensitivity_Males_Only_DMR-ENSEMBL
Genes (1312): FOXN3, SHISA9, HELZ2, ACO1, CDH2, HCK, ZDHHC2, FAT1, RCOR2, SH3TC1, ENTREP2, HCN1, KCNT1, WASF2, FOXI3, CCSER2, EML6, KIF1B, DCC, RXRA, FARP1, GJA5, DOK6, FAIM2, MICALL2, MAS1, EPHA3, IL1RAPL2, GCGR, SLC6A18, OPCML, LRFN2, FAM13C, SACK1B, SPART, KRT32, ZNF704, AGBL1, ONECUT2, LRP1B, MGAT4D, STAG2, G6PD, CEBPA, XRCC4, CGNL1, ACCS, DMRTB1, HSD17B4, PRKCA, SYT9, PNOC, VAV3, LDB2, CUX1, NELL1, MYO18B, PHF3, NXPE2, PLPP3, RUNDC3B, MGST1, CMTM8, HS1BP3, BUB3, ADGRD1, RBM38, TSHZ2, COX7B2, B3GNT7, RIMS2, FAM178B, CMYA5, DYNC1I1, ADAM22, PLRG1, LARGE2, RNF19A, SPANXN1, EHBP1L1, MUC12, PTPRG, SEMA3E, RXFP2, POU2AF2, BICC1, ST18, STK32B, IVL, FERD3L, NLGN4Y, EPHA6, FAAH2, KIAA0930, SLC12A1, PAWR, CSNK1G1, FAM131B, DHRS7C, FERMT1, DZIP1L, PRDM15, DRGX, CD300E, ZNF385D, BTRC, NCR2, IQCM, KCNG1, TMEM178B, PPP1R17, MFAP5, CCDC62, ADAMTS6, SUPT3H, ZNF521, HCRTR2, SAMD12, DNAI2, BHLHE23, CYYR1, CNTNAP2, BNC2, DUSP19, LRRC8A, LHX8, SCRN3, UTY, PRRC2B, TCF12, COL19A1, TP73, MEIS2, FSTL5, SPIN3, EML1, ERICH1, EYS, PABPC5, LYG1, DICER1, ARHGEF4, RTL6, FUNDC1, NCALD, RAI2, CSNK1G3, EIF2S2, ZNF385C, DGCR2, CARD14, GRB2, SP3, PLXNA2, TOMM7, MAGI2, YWHAG, DNAH9, SATB1, ATF7IP, GBA3, DPP10, ATP5MC3, MTMR8, OR1M1, SLITRK2, PFKP, EBF2, KCNH7, PPP4R2, SLCO2B1, SLC26A7, GRIK3, SFTPA2, GRIK2, TMPRSS15, KLHL29, PREX1, NSUN7, ELMO1, CRMP1, TMEM131L, ADA2, FYCO1, CARD11, EDAR, GABRA5, LINGO2, ZNF462, SLITRK6, GDF7, SWT1, CRIPTO, ROR2, TSNARE1, ARL6IP1, SEMA3A, PPP1R12C, TK1, CRTAC1, PCDH11X, HSF2, PRDM9, RRBP1, PRLHR, ALX4, HHLA2, EMP1, PARVA, RAPGEF5, KCNH5, PTPRJ, ADAM12, GPD2, APBB2, PRDM14, NOSIP, ADH1B, KCNIP3, VAMP7, OR13C5, DPP6, IGFBP1, CNIH3, LETM1, TMEM47, OR2B6, APC2, HGD, RNF157, ELK3, NPHS1, MYH8, ANTXR2, TRDN, CPPED1, GPC4, EP400, FRMD4A, SEMA4A, ADGRF1, DOK5, CRLF1, ERI2, TVP23C-CDRT4, ZMYM1, NFIB, THNSL2, CLSTN3, CPNE2, ADGRL1, ACOXL, ADAMTS16, MCF2L2, LMX1B, FSTL4, REG3G, TASOR2, PRAG1, F9, ABI3BP, SORCS2, HSPA4, FBXO27, KCNJ18, NOXO1, PARD3, AGAP1, PCDH10, GREB1, ZNF629, ROBO2, EFNB1, GABRB2, CRIM1, ZFHX3, CCN4, EEIG1, THSD7B, IGSF10, VCX3A, CHRDL1, ALPL, DIDO1, SEPTIN11, CD247, OR10G6, EGFLAM, KRTAP11-1, SBK2, RUFY1, YES1, NOS2, CCL20, IRF4, AP5S1, SND1, MCM9, PPIF, POU6F2, VPS13B, ADTRP, GHITM, HRH2, KCNIP4, CCSER1, ATP9A, DSCAML1, MPPED2, CRTC1, TNKS, CNGA2, NFKBIE, NRCAM, BICDL1, TEAD3, SOX14, GNG13, CTNNA2, CD8B, RFTN2, ZNF536, AKAP6, SACS, UNC93A, KCTD16, SMTNL2, TONSL, ANKRD62, RASSF1, SH3D19, DCDC2, RCC2, TMEM278, ANKS1A, MYO10, RAP1GDS1, XDH, TSPAN4, GRM8, PLCL1, NFATC2, VRK2, C4orf50, CTBP2, ASTN2, MAP3K13, CCDC8, LRMDA, CHRNA4, SPIC, IL2, CBLN2, SELENOK, FYB1, DUSP6, CFAP43, RSPO2, PBX3, TGIF2LX, RPTOR, EPAS1, LYPD6, NKAIN1, BAZ1A, RPS6KC1, PCDH11Y, KRT71, DNAH1, CYBB, FZD7, SPICE1, SMARCA2, PROC, DDX10, SPATA31E1, CD180, RFPL2, PIP4K2A, TAFA4, PMAIP1, GLIPR2, CDH8, TIAM1, ALK, HDAC4, SCN3B, ANK1, RYR2, NALF1, BCKDHA, H2AC16, DIS3L2, RAD51B, TENM4, TMC7, TTC7B, UBE2E2, GPR143, FIGNL2, LIMCH1, TP53I11, CLRN2, HOXC5, ADAMTS3, TPGS1, SLC12A6, OLAH, SC5D, OGDHL, MLLT3, BCAS3, COL13A1, SLC22A23, FAM163A, TACSTD2, SCUBE1, KCNH8, SLAMF8, DDR2, LAMB2, MID1, TNS4, CPM, PLCXD3, NRXN1, DAB1, UGCG, OR52W1, GCNT4, SGCD, DUSP21, MORF4L1, MSR1, MGAT4C, DNAH5, TMEM135, MB21D2, AKR1C4, TAF9B, RIMBP2, BCL2L1, NTRK2, CISH, LRRC3B, MYORG, LNPK, TECRL, DNAH6, TMED10, SLC35F5, PYY, ZNF596, B3GLCT, OSTN, VIPR2, MECOM, PTGS1, TACC2, TMTC1, PCSK5, SERPINA3, CARHSP1, SEMA5B, OPTN, PRDM8, TXK, ZMIZ1, MBL2, KLHL36, CAAP1, DAAM2, EMC2, MTA3, MTMR7, OAT, CCDC6, NOX4, SLC4A7, EMB, EXOC4, SMOC1, FOXP1, AMPH, TNR, AFF2, MYT1L, PLXDC2, CXCR4, MATN2, ARFGAP3, KIF2A, NEBL, ADGRG2, ACTL7B, HS6ST2, SLC1A3, CSMD3, FOXL1, NPY1R, SPRY3, FMNL2, ANXA10, FGF3, GAD2, IFI44L, TMPRSS7, TBC1D1, TCF7L2, PKIB, PPP1R3A, NELFB, GABRG3, PACSIN3, VSTM2A, ZNF44, SLC52A3, SLC7A11, SRSF4, STARD13, SDK2, GMDS, LARS2, COL22A1, PCLO, NPTX2, AGXT, RFX3, TMEM89, ENTPD1, UGT2B28, TRIOBP, ATPSCKMT, ACE2, TMEM170B, FBLN1, CNTN3, ZNG1E, CCZ1B, MNDA, CDH22, ZNF385B, XYLT1, QSOX2, PKNOX2, RHPN2, CROCC2, BCAR1, IRF2, TPK1, CCDC59, NAP1L3, RRAD, CD300LF, RFX6, DCDC1, GPM6A, RAI14, LMTK1, SH3GLB2, SCARB1, FGR, PRDM1, GRIN2A, ADGRL3, TUBB6, SHTN1, TRPM3, MSH2, ZC3H12A, LOC400499, MAP2K1, CFTR, OR10P1, BRINP1, TGIF1, RAB25, SULF2, MOBP, RFTN1, ARPIN-AP3S2, COL4A1, AHI1, CXCL12, PTPRT, OR1D4, FAM133A, ERBB4, MYRFL, OR5D18, CHD9NB, SDK1, FIBIN, PLEKHF1, GRIN2B, ADHFE1, RNFT2, SPATA22, KLHL25, SVIL, ATCAY, MYO1H, ALCAM, CEP128, ARHGAP17, TNFSF4, NPAS3, SRRM4, CCT8L2, MBNL3, LUZP2, EFNA5, CHD5, DCDC2C, UNC5C, FLT1, ACTA1, MFHAS1, GSE1, NRXN3, SHISA6, OR4A47, ADCY5, GRAP2, IL36R, CYTL1, DEFB135, FGF12, GRAMD1A, LRRC8D, STON1-GTF2A1L, KIF5C, PKD1L1, MAEA, VNN1, A4GALT, TIGAR, FMN1, ADGRV1, NOC4L, RBP3, PDE10A, EDA2R, CCDC85C, HGSNAT, CYP2E1, NUDT19, MYL10, ANKMY1, LAMC1, ATG4C, CFAP92, PDGFRA, ADAM23, PLEKHG1, STC1, ABLIM1, FAM153A, SPOCK2, SHANK2, PABPC4L, PDGFA, OR5AK2, LRRFIP1, MPP7, HECTD2, MAG, PHF14, NRG3, FBXO31, GPR101, USP35, POTEG, CPNE8, RND1, LONRF3, NCOR2, DPP4, VOPP1, EHD1, TMPRSS12, PGLYRP4, RAD23B, UTS2, CACNA2D4, PPFIA2, C6orf89, TMEM132D, BANK1, PXDNL, VMA22, MRC2, DLK1, PGK1, PATJ, SMIM10L2A, MAPK8IP2, BTD, ST8SIA5, GYPC, KCNC1, VAC14, STAT3, PIWIL1, IL17RE, ALPG, ANO3, MOB3B, CLIP4, FILIP1, TENM3, NDNF, FBXO4, VWA3B, OR5H15, SLCO1A2, NNT, SGCZ, RPL39L, STK32C, ZNF534, TOGARAM2, RAB34, FABP4, CFAP61, CAMTA1, ADAMTS4, TLR5, SV2C, CDH1, PRR16, CBFA2T3, GSG1L2, TDRD15, PAX5, TMEM63C, NTNG2, WDR26, ETV4, PAK3, USH1C, TCEAL9, SGPP2, ADARB2, RBPMS, NAALADL2, SKI, PTPN21, RAE1, ERC2, TMEM132C, DTNA, IQSEC1, ZNF804A, KCNJ3, ASH2L, THRB, DPYSL2, BDKRB2, GAGE10, DUSP4, FOXK1, PHYHIPL, PGM2, ROBO1, CFAP54, SLITRK1, UBR4, ARK2C, FASLG, WDR97, TSPY10, LSAMP, BTNL9, STAG1, OPRM1, CYP17A1, GPC6, BCHE, SLC2A9, DYM, NUFIP1, NCOA1, HYDIN, NEUROD4, TEAD2, CCDC73, HABP2, KIAA1549, NDUFS7, PIEZO2, LRP3, SLC24A3, TXNL1, SPANXN4, FBRSL1, GCFC2, IL1RAPL1, CELF1, KCNK9, ATG16L1, RAB38, MPO, LMBRD1, ARHGAP12, FRMPD4, ARHGEF38, DNAJB13, MON1B, SPRY4, PTPRN2, TBC1D16, SORBS2, CBY2, LRFN5, NHSL1, GPR55, NDUFAF6, DPF1, RIN3, MACROD2, RNF213, MYOF, LDLRAD3, CPE, GRTP1, KIZ, RYR3, CTXND1, OR4D10, METTL22, KRT7, SLC5A1, SIPA1L2, SMAD9, OPHN1, EBF4, PRKN, HSD17B11, KLHDC7B, SI, TENM1, EIF2B2, BAHCC1, OTOA, LAMA1, GSTA4, SLIT3, PANX2, HAUS7, DOCK1, BNIP3, ANKRD33, ANKRD60, KCNV1, COL6A3, GRIA3, DNAH2, UNC13C, TMPO, PFN2, GLDC, PDZD8, PAH, AKAP4, NRP2, CDK14, MYOZ3, LMO1, TMEM52B, UBE2NL, ZWINT, CNTN5, ORC5, KDM6A, TAFA5, CACNA1I, CEP170B, ACOT11, PTPRD, TSGA10, SPAG16, TTC6, RGPD3, RGSL1, CLEC2L, SPRED1, ATP2B4, ATF7, MAGED2, ZBTB2, CACNA1A, C7orf57, GABRG1, RAB40AL, AXL, B4GALT5, CMKLR1, ZNF735, CLCN2, DTD1, KCNS3, GALNT10, BNIP3L, CDC42BPB, RPH3A, WDFY4, HAPLN1, HMCN1, SAYSD1, AGMO, SPATA6L, ANKRD63, RAB3C, IDS, RUNX3, ARHGAP44, RBMXL2, EVI5L, WWOX, C16orf82, RIPPLY3, NEK6, OR11H6, SCN8A, KIF13B, HDAC8, B3GALNT2, IGFL1, FBN2, MAT2B, KBTBD2, POTEA, OR4C46, ACVR1, LAMB4, CDH18, TCERG1L, JMJD6, VSX1, USH1G, GALNTL6, MRPS22, COL5A1, RASSF3, ESYT2, CMTM5, FLVCR2, KCNJ2, DDX60L, MT1HL1, PTGS2, ZHX3, SBSN, YTHDC2, SAMD11, FAM107B, SUMF1, COL18A1, SLC9D1, PDGFB, OCM2, FAM3D, SMYD3, SYVN1, SPATA3, CACNA2D3, C1QB, COX18, RCOR3, DMD, B3GAT1, FHL1, PDZRN3, HMX1, TMTC2, TLR6, DKK2, TF, ZNF232, RALGPS1, SLC51B, CX3CL1, CROT, RHCG, EPHB2, KLHL13, MCUR1, ZMYM2, FOXL3, UBE2O, GALNT8, XPNPEP2, TFAP2C, ANKRD55, PLA2G12B, CERS3, MIB2, ADAMTS18, TPTE, CSRNP3, CDH10, CFAP161, SLC16A7, SPATA31A5, RPS4Y1, CACNA2D1, C2CD4C, LRRC20, KHDC1, KLHL32, USP12, TAPBPL, NEURL3, ANOS1, TRPC5, ATP2C2, WDR72, PCDH15, ABCB7, RGS6, MDGA2, IL2RA, CDCP1, CABP7, HSPA12A, IGF1R, ZNF716, CATSPERE, ITPRID1, BRINP3, WNT5B, TASL, MCEE, PACRG, CSF2RB, ARHGAP10, COL4A6, RHOH, ELFN1, DNTT, CDH12, ZAN, OR9Q1, CENPF, MCTS1, SARDH, MAP3K21, CREB5, LAMP3, PALLD, CD28, OR11H12, LARGE1, ZNF385A, CCNY, CNTNAP5, EGR3, FZD1, HTR2C, AKR1B10, CTH, KLHL26, SMARCC1, ZMAT5, SDC3, BBS9, ALKAL1, ARHGAP42, STX3, GP2, XPO1, LSP1, TCTN1, MAP3K7, OR5H6, FGF13, PTPRA, ANKRD30A, TNIP1, KHDRBS2, BCL11B, NLRP8, SPEG, DIAPH2, SERPING1, LRATD1, GRID2, KSR2, FBXW7, SLC12A8, AKAP13, EGFR, HEYL, FANCC, TMEM183A, SMIM13, DDO, SERPINB2, SPON1, CAMK2A, LAMP2, TRIM2, SOX5, ZP2, RBFOX1, FAM180A, LMNA, PXDN, PLA2G4D, HHAT, BMP7, FAM163B, PLEKHA1, CSMD1, KCNT2, EIF3H, ENPP7, WBP2NL, C11orf87, SATL1, KCND2, KCNG2, CDH3, ALG10, CPXM2, EPC2, HHEX, ZNF85, MAP2, TGM3, PPBP, TFAP2B, CDK5RAP2, MCF2, FOSL2, ITSN2, TMEM44, ITGA2, CPNE4, NTRK3, RB1, CDC42EP4, ADCY2, PTCH1, FAM9A, VAV2, PTPRS, IBA57, NPR2, GATA5, ITGAD, FBXO2, ACOX3, AMOTL1, GPC5, LRRC4C, THSD4, EVC2, ADRB1, CCDC7, PNLIPRP2, RPS6KA6, SYNGR1, GNB1, NACC2, CADM2, DCLK1, RALYL, SLC25A53, SPATA7, PHACTR3, NLGN1, OR4D6, TRAPPC9, ETF1, GNG7, MYL9, TBX15, DCAF1, NF2, INSYN1, WDR25, ROR1, ATG10, ZC4H2, SMO, DOCK3, FLT3, IZUMO2, AHSP, TRPC6, CDYL2, SATB2, BCL2, FAM193A, PRLR, SEMA5A, GJE1, GAS6, LAMA3, DYSF, STOX2, PALM2AKAP2, CD9, GALNT17, MYZAP, VAPA, ADAP1, TRPS1, KCNAB2, YIPF7, GNMT, TENM2, IFITM1, DMRT1, GNA11, OSBPL10, OPTC, ZDHHC19, UPK3A, ARHGEF10L, ZEB2, OR2B11, VPS13D, GCA, EFHC2, KRT72, ZNRF3, MAPK10, IQCJ-SCHIP1, ENOX2, GSTA2, ADAM29, HTT, CROCC, PGCKA1, TNFRSF17, FOXJ2, FAM50B, EGFL6, UBLCP1, CTNND2, CPXCR1, ARPP21, TEX11, DLGAP1, ALDH1L2, SFXN2, SPINDOC, PRSS56, GPR139, ZBTB40, ZRANB3, AHRR, CHMP4B, ETV6, TEX29, GPBP1, ZCWPW2, GADD45A, ZNF280C, FIGN, MYBPC2, SHC3, CASP8, CMIP, NDST3, RASAL2, CUX2, CIMIP6, IYD, ZNF608, ADGRL4, ITFG2, SLC22A11, LRRC4B, HTATIP2, PLS3, APLP2, AUTS2, OR1C1, CDH9, TMEM108, NRG1, TRIM48, SERPINB6, CNBD1, CACNA1C, ZMYND15, SLCO4C1, KLF8, DNAI3, NXPH2, ASGR2, SASH1, RAD50, FXYD6-FXYD2, AFDN, MALRD1, SPINK2, GSG1L, UNCX, PRKCI, SETX, PRKCB, CEP112, MMP17, DUSP22, TLR7, MSI2, MCMDC2

Column: 40246_2023_540_MOESM1_ESM.xlsx-S11_Machine_Learning_DMRs-Unnamed_9
Genes (28): IGF1R, CDH22, B3GALNT2, GRIK3, CAMTA1, GALNT2, INPP5A, RIMS2, SPATA6L, CWH43, COL4A6, ETV5, NPR2, RAB3IL1, SYT9, BRINP3, DIDO1, MFHAS1, MEIS2, SHISA6, GRIA4, DCAF1, FUNDC1, LARGE2, CNTNAP4, ERCC4, PAPSS2, LDB2
